Source: Rummagene, which extracts columns of genes from supplementary tables. Genes are given as human symbols even where the study used another organism, and not in the table's order.

Genes (12): DDIT4, HK2, SNRPA1, HSD17B4, ULK1, STING1, MORC2, HOXB13, NLRP3, BBC3, HIF1A, PKM
Column: thnov15p2778.nxml-Table_1-Substrate

Paper: PMC11898275
